Paper: PMC5829240
Gene lists read by software from the paper's tables and supplementary files (Rummagene). Names were converted to human gene symbols, whatever the organism studied; row order is not kept.

Column: 41598_2018_22126_MOESM2_ESM.csv--Gene
Caption: accuracy was tested with increasing number of selected genes per tumor group (Supplementary Fig. **S1**)  Supplementary File 1
Genes (1168): ABCD3, ABHD11, ABHD12, ABL1, ABTB3, ACER2, ACKR2, ACOX1, ACOX3, ACSF2, ACSL1, ACSL5, ACTB, ACTL6A, ACTN1, ACTR3, ADAD2, ADAM12, ADAM19, ADAM33, ADAMTS12, ADAMTS14, ADAMTS2, ADARB1, ADCY7, ADD2, ADGRA2, ADGRD1, ADGRG1, ADIRF, AEBP1, AFTPH, AGRN, AHNAK, AHNAK2, AHR, AIF1, AKAP12, AKR1B1, AKR1C2, ALAS1, ALS2CL, AMIGO1, AMOT, AMOTL2, ANGPTL2, ANKRD13A, ANKRD27, ANKRD36, ANKRD50, ANKS1A, ANO10, ANXA1, ANXA5, ANXA6, ANXA9, AP1M2, AQP3, AQR, ARFGEF3, ARHGAP12, ARHGAP23, ARHGAP27, ARHGAP29, ARHGEF25, ARHGEF4, ARID5A, ARL4D, ARNT2, ARPC3, ASAP3, ASRGL1, ATP10A, ATP11A, ATP11B, ATP1B3, ATP5MK, ATP5PB, ATP7A, ATP8B1, ATP8B2, AXL, B3GNT3, B4GALT4, BAG3, BAMBI, BARX2, BATF, BCAS1, BCAT2, BCKDHB, BCL6, BHLHE23, BHMT, BICD2, BIN1, BIRC6, BMF, BMP1, BNIP2, BPGM, BPIFA3, BRK1, BSPRY, BTBD16, C1QL1, C1QTNF4, C1orf162, C3AR1, C5AR1, CABLES1, CACNA1H, CALU, CALY, CAMK2N2, CAPN1, CAPN2, CASP6, CASQ1, CAV1, CAVIN1, CAVIN3, CBLC, CBLL1, CBX5, CCDC166, CCDC177, CCDC3, CCDC34, CCDC71L, CCDC77, CCL25, CCN4, CCND3, CCNG1, CCT6A, CD14, CD163, CD24, CD248, CD40, CD44, CD46, CD84, CD99L2, CDA, CDC25B, CDC42EP5, CDC5L, CDH1, CDH3, CDK6, CDKAL1, CDKN1C, CDKN2A, CDON, CDSN, CEBPA, CEBPB, CEBPZ, CELSR1, CEMIP2, CENPF, CEP97, CERCAM, CERK, CFAP65, CGN, CHD1, CHD8, CHML, CHMP2B, CHMP4C, CHN1, CHP2, CHRD, CHRDL2, CHST11, CHST15, CIB1, CKAP5, CLCN3, CLDN1, CLDN7, CLEC11A, CLIC4, CLINT1, CLSTN1, CMIP, CMKLR1, CNFN, CNIH4, CNKSR1, CNN1, CNOT1, CNPY3, COBLL1, COL15A1, COL16A1, COL17A1, COL18A1, COL4A5, COL4A6, COL5A1, COL5A2, COL6A1, COL6A2, COL7A1, COL8A2, COMMD7, COP1, COPS2, COPS3, COTL1, COX4I1, COX7A2, CPSF2, CRAT, CRIM1, CRIPT, CRMP1, CROT, CRTAC1, CSDC2, CSF1R, CSF2RA, CSHL1, CSNK1A1, CSTA, CSTB, CTHRC1, CTU1, CXCL1, CXCL17, CYB5A, CYP2J2, CYP4F11, CYP4F22, CYS1, CYTH3, CYTH4, DACH1, DACT1, DAG1, DAP, DAPK1, DDAH1, DDAH2, DENND2B, DENND2D, DENND6B, DES, DHRS2, DHRS3, DHX9, DIP2C, DIPK2A, DKK3, DLG1, DMP1, DNAJA4, DNAJC19, DNM1, DOK7, DONSON, DPY30, DPYSL5, DSC2, DSE, DSN1, DSP, DTX4, DUOX1, DUOX2, DUOXA2, DUSP11, DUSP7, E2F1, ECM1, EDEM1, EEPD1, EFCC1, EFHD1, EFNB1, EFR3B, EGFL7, EHD2, EHF, EIF2AK3, ELF3, ELK4, ELN, EME2, EMILIN1, EMILIN2, EMP3, EMX2, ENOSF1, EPAS1, EPB41, EPC2, EPCAM, EPHA1, EPN3, EPO, EPS8, ERBB2, ERBB3, ERP27, ESYT2, EVA1B, EVPL, EXOC6B, EXOSC6, EXT1, EZH2, F13A1, F3, FAABTP, FABP3, FADS3, FAH, FAIM2, FAM110C, FAM171A1, FAM174B, FAM20A, FAM20C, FAM219B, FAM91A1, FANCL, FARP1, FAT2, FBXO11, FBXO27, FBXO5, FCER1G, FDX2, FERMT3, FGFBP1, FGFR3, FHL2, FHL3, FLNA, FMNL1, FMO5, FN1, FNBP1L, FNDC1, FNDC3B, FOLR2, FOSL2, FOXA1, FOXB2, FOXE3, FOXF1, FPR1, FRMD6, FRY, FSCN1, FXR1, FXYD3, GAB2, GAB3, GALM, GALNT10, GAREM1, GAS1, GATA3, GATAD2A, GATM, GDF10, GDPD3, GFPT2, GFRA4, GGCX, GGT5, GJB2, GJB3, GJB4, GJB5, GJB6, GLI1, GLIPR1, GLIS1, GLTP, GM2A, GMPS, GNA12, GNA15, GNAZ, GNG2, GOT2, GPBAR1, GPD1L, GPN1, GPR15LG, GPR17, GPR68, GPR87, GPX2, GREM1, GRHL1, GRHL2, GRHL3, GSC2, GTF2I, GTF3C2, GTPBP2, GUCY2D, HADH, HADHB, HAGHL, HAPLN3, HAVCR2, HBEGF, HBQ1, HDIP1, HELZ, HES1, HIC1, HID1, HIF1A, HK1, HK3, HNF1B, HNRNPK, HSD17B14, HSD17B2, HSD17B4, HSDL2, HSPA4, HSPB1, HSPB7, HSPG2, HSPH1, HTATSF1, HTRA3, HUNK, ICA1, ID1, IDH1, IFI16, IFI27L2, IFITM3, IGFBP7, IKZF2, IL1RAP, INHBA, INPP1, INTS5, IPO9, IPPK, IQGAP3, IRAG1, IRF6, IRS1, IRX2, IRX3, ITGA11, ITGA5, ITGAM, ITGAX, ITGB2, ITGB3, ITGBL1, ITSN2, IVL, IVNS1ABP, JADE3, JAG1, JAZF1, JCAD, JUP, KALRN, KBTBD2, KCNAB2, KCNE5, KCTD1, KCTD11, KCTD12, KDF1, KIAA0930, KIAA1755, KIF1A, KIF5C, KIRREL1, KLF10, KLF12, KLF2, KLF3, KLF5, KLF9, KLHDC3, KLK10, KLK11, KLK13, KLK6, KLK7, KNTC1, KPNA2, KPNB1, KRT10, KRT13, KRT14, KRT15, KRT16, KRT18, KRT19, KRT20, KRT4, KRT5, KRT6A, KRT6B, KRT7, KRT8, LAD1, LAMA3, LAMB3, LAMC2, LARP4B, LAT2, LAYN, LCE3D, LCE3E, LCOR, LDAF1, LDB3, LGALS1, LGALS8, LGI2, LILRB2, LILRB3, LILRB4, LILRB5, LIME1, LIMS2, LINGO4, LLGL2, LMBRD1, LMNB1, LMOD1, LNPEP, LNX1, LPCAT3, LRBA, LRIG1, LRP10, LRPPRC, LRRC32, LRRN4CL, LSM8, LSR, LTB, LTBP2, LTBR, LY6D, LYN, LYPD3, LYPD6, LYPD6B, LYPLA1, MACC1, MAF, MAGI1, MAL2, MAMSTR, MAN1B1, MAOA, MAP1A, MAP1B, MAP3K2, MAP3K6, MAP4K3, MAP7, MAP7D1, MAPK10, MAPK8IP1, MARCHF7, MARCKSL1, MARK1, MARVELD1, MARVELD2, MAST2, MAST4, MAT2B, MB21D2, MCC, MCCC1, MCCC2, MCM6, MECOM, MED6, MET, MFAP2, MGAT4A, MICALL1, MMD, MMP11, MMP14, MPC2, MPHOSPH10, MPHOSPH9, MPP1, MPP3, MPP7, MPZL2, MR1, MRAS, MRC2, MSC, MSH2, MSH6, MSI1, MSI2, MSN, MSRB3, MSX2, MT1B, MT1X, MT2A, MTSS1, MTUS1, MUC16, MXD1, MXRA5, MXRA7, MYC, MYCL, MYEOV, MYH10, MYL9, MYLIP, MYLK, MYO15A, MYO1B, MYO1F, MYO5A, MYO5B, MYO5C, MYO6, MYOF, NAALADL2, NASP, NCF2, NCOA1, NCOA2, NDRG1, NECTIN1, NECTIN4, NEDD1, NEDD4L, NEK4, NEK6, NEXN, NFE2L2, NFIC, NGLY1, NHERF2, NHSL3, NID2, NINJ2, NIPAL2, NLK, NLRP3, NME3, NNMT, NOL11, NOL3, NPAS2, NPFF, NPPC, NRM, NRP1, NRP2, NRROS, NSUN6, NT5C2, NT5DC3, NTM, NTNG2, NUAK1, NUP153, NUP58, NUP88, NUSAP1, NXN, OAF, OPA1, OSBP, OXR1, OXT, P2RX4, P4HTM, PABPC1, PABPC1L, PADI4, PAMR1, PAOX, PARD6G, PARN, PARP1, PARVB, PATJ, PATZ1, PAXX, PCBD1, PDGFRB, PDIK1L, PDLIM7, PDPN, PDS5A, PEBP1, PERM1, PERP, PEX11A, PEX13, PFDN1, PFDN4, PGLYRP4, PGM2, PHF19, PHKB, PI3, PICALM, PIF1, PIK3AP1, PIK3C2A, PIK3C2B, PIK3CD, PILRA, PITPNM3, PITX1, PKM, PKN1, PKP1, PKP2, PKP3, PLA2G2F, PLAAT3, PLAC8, PLAU, PLAUR, PLCD3, PLCE1, PLCH2, PLCL2, PLEKHA7, PLEKHB1, PLEKHH1, PLEKHN1, PLEKHO1, PLEKHO2, PLPP1, PLPP4, PM20D1, PMEPA1, PMP22, PODN, POGK, POLR2K, POU4F2, PPARG, PPARGC1B, PPFIBP2, PPP1CC, PPP1R13L, PPP1R14A, PPP1R18, PPP1R3C, PPP2CA, PPP2R2C, PPP2R5D, PPP3R1, PRDM6, PRELID3A, PRNP, PROSER2, PRPSAP1, PRR18, PRR5L, PRRG4, PRRX1, PRSS8, PSIP1, PSMA1, PSMC6, PSMD14, PTCD3, PTF1A, PTGES3, PTGFRN, PTGIS, PTHLH, PTK6, PTPN11, PTPN13, PTPRF, PTPRJ, PTTG1IP, PUM2, PWP1, QSER1, RAB10, RAB11A, RAB11FIP4, RAB15, RAB1A, RAB21, RAB25, RAB38, RAB3IL1, RAD21, RAD50, RALB, RALBP1, RALGAPA2, RAMP3, RAP1B, RAP1GAP2, RAP2B, RAPGEFL1, RARRES1, RARRES2, RASA3, RASL12, RASSF3, RBL1, RCC1, RELL1, REPS2, RERE, RFLNB, RFX7, RHCG, RHOD, RHOU, RHOV, RIC8B, RIF1, RIPK4, RLIM, RNASE7, RNF128, RNF144A, RNF157, RNF19A, ROR2, RPIA, RPS6KA1, RRAS, RRM1, RRP36, RSL24D1, RTBDN, RTN4RL2, RWDD4, RXRA, S100A11, S100A7, S100A8, S100A9, S100P, SACK1A, SACK1H, SAMD4A, SANBR, SBSN, SCAMP1, SCARF2, SCCPDH, SCNN1B, SCNN1G, SCUBE2, SDC1, SDF4, SDR9C7, SELPLG, SEMA3F, SEMA4B, SEMA5A, SERINC2, SERPINB1, SERPING1, SERPINH1, SF3B6, SFN, SGCA, SGK1, SGK2, SGPL1, SH2B3, SH3BGRL2, SH3GLB2, SH3PXD2A, SH3RF2, SH3YL1, SHANK3, SHISA5, SHTN1, SIGLEC1, SIGLEC6, SIPA1L2, SIRPA, SKI, SKP1, SLA, SLC11A1, SLC16A2, SLC17A5, SLC19A2, SLC24A3, SLC25A12, SLC25A19, SLC25A29, SLC29A3, SLC2A1, SLC2A9, SLC37A1, SLC38A2, SLC38A5, SLC39A1, SLC39A13, SLC39A14, SLC39A6, SLC41A1, SLC44A2, SLC44A3, SLC48A1, SLC51B, SLC5A6, SLC9A2, SLC9A4, SLCO5A1, SLFN11, SLK, SLPI, SMAD3, SMC2, SMC3, SMC6, SMOC2, SNAI2, SNAP25, SNCG, SNED1, SNRPG, SNW1, SNX24, SNX31, SNX33, SORBS3, SORL1, SORT1, SOS1, SOX15, SOX3, SP1, SP4, SPARC, SPATA3, SPECC1, SPHK1, SPI1, SPICE1, SPINK1, SPINT1, SPINT2, SPNS2, SPON1, SPOPL, SPPL3, SPRR1A, SPRR1B, SPRR2F, SPRR2G, SPSB1, SPTSSB, SRGN, SRPX, SRSF10, SRSF7, SSB, SSC5D, SSH3, SSUH2, ST3GAL4, ST3GAL5, ST6GALNAC5, STAB1, STARD5, STARD9, STAT6, STMN1, STN1, STPG1, STX2, STXBP1, SULF2, SULT2B1, SUMO1, SUPT16H, SUSD1, SUSD6, SUZ12, SV2A, SYPL1, SYT11, SYTL1, TACC1, TACSTD2, TAFA5, TAGLN, TBC1D1, TBC1D2, TBC1D9, TBX2, TBX3, TBXAS1, TCAIM, TCF19, TDRKH, TESC, TESK2, TGFB1I1, TGFB3, TGFBI, TGM1, TGM2, THEM6, THEMIS2, THOC7, THY1, TINAGL1, TJP2, TLCD1, TLE2, TLN1, TMC5, TMC7, TMEM125, TMEM130, TMEM151A, TMEM154, TMEM176B, TMEM178A, TMEM184A, TMEM33, TMEM52, TMEM82, TMEM87B, TMEM92, TMEM97, TMPRSS4, TMSB10, TMT1A, TMTC3, TNC, TNFRSF12A, TNFRSF1A, TNFRSF21, TNFRSF8, TNRC6C, TNS1, TNS4, TOB1, TOM1L1, TOP2B, TOPBP1, TOX3, TP63, TPBG, TPD52L1, TPM1, TPM2, TPSD1, TRA2B, TRABD, TRAK1, TREM1, TRIM24, TRIM29, TRIM45, TRIM47, TRIM7, TRPV2, TSPAN6, TSPO, TTC22, TTC39A, TTC7A, TUBA1A, TUBA4A, TUBB2A, TUBB2B, TUBB6, TWF1, TWSG1, TYROBP, U2SURP, UBA2, UBA6, UBE2D3, UBE2K, UCHL3, UCN2, UNC5B, UNCX, UPK1A, UPK2, UPK3A, USP25, USP3, USP34, USP46, UXS1, VAMP8, VASN, VAT1, VBP1, VDR, VGLL1, VGLL3, VIM, VPS13D, VPS35, VSIG2, VSIG4, VSTM2L, VSTM4, VWA8, WFDC1, WFDC5, WIPF1, WNT7B, XAGE2, XPO1, XYLB, YPEL1, YWHAE, ZBTB42, ZBTB7C, ZC3H12D, ZCCHC24, ZDHHC20, ZEB2, ZFHX3, ZFTA, ZMIZ1, ZMYND11, ZNF121, ZNF208, ZNF254, ZNF257, ZNF28, ZNF385A, ZNF428, ZNF436, ZNF469, ZNF704, ZNF766, ZNF805, ZNF823, ZNF91, ZNF93, ZNHIT6, ZYG11B, ZYX
